Paper: PMC11926406
Gene lists read by software from the paper's tables and supplementary files (Rummagene). Names were converted to human gene symbols, whatever the organism studied; row order is not kept.

Column: csf_49_24008_3.pdf-2-GT
Genes (6): B3GALT6, B4GALT1, FUT9, ST3GAL3, ST3GAL4, ST6GAL1
